Paper: PMC11091585
Gene lists read by software from the paper's tables and supplementary files (Rummagene). Names were converted to human gene symbols, whatever the organism studied; row order is not kept.

Column: cbm-39-cbm220442-s001.pdf-1-C21orf2; cbm-39-cbm220442-s001.pdf-1-ENSG00000160226
Genes (14): ABTB1, CD81, COX7A1, GNG7, GNPTG, LY86, PIK3IP1, PLAC9, RILP, RPS6KA1, RRAS, TNFSF13, TSPAN4, UBTD1
